Paper: PMC2700052
Gene lists read by software from the paper's tables and supplementary files (Rummagene). Names were converted to human gene symbols, whatever the organism studied; row order is not kept.

Column: v1.xml-Table_1-Proteinase
Genes (13): ADAMTS1 ADAMTS5 MMP10 MMP12 MMP13 MMP14 MMP15 MMP16 MMP17 MMP2 MMP24 MMP3 MMP9
